Paper: PMC11496491
Gene lists read by software from the paper's tables and supplementary files (Rummagene). Names were converted to human gene symbols, whatever the organism studied; row order is not kept.

Column: 41598_2024_Article_76291.nxml-Table_2-Gene_symbol
Genes (19): CYP1B1 OPN1SW HLA-DRB5 OR52E8 HLA-DRB1 OSM GPR61 ADH1A EBAG9 CD163 OR14J1 CXCL6 ST8SIA5 PTX3 CXCL5 IL21 THRSP SPP1 SIX6

Column: 41598_2024_Article_76291.nxml-Table_3-Gene_Symbol
Genes (17): MKRN3 IGFL1 APLN METTL14 HAPLN2 DUSP12 ARHGAP30 CASP14 LMF1 OR2M7 UMOD KRT9 PAK6 CNEP1R1 OR9K2 PPP1R12A ZFP57
